Paper: PMC10932351
Gene lists read by software from the paper's tables and supplementary files (Rummagene). Names were converted to human gene symbols, whatever the organism studied; row order is not kept.

Column: ijms-25-02603.nxml-Table_7-Target_Protein
Genes (5): IL6, MAPK14, MT-CO2, STAT3, FASN
